Paper: PMC6146491
Gene lists read by software from the paper's tables and supplementary files (Rummagene). Names were converted to human gene symbols, whatever the organism studied; row order is not kept.

Column: 12935_2018_639_MOESM1_ESM.txt--circRNA_gene_symbol
Caption: Figure 5a, b show that RIG-I knockdown expression in SGC-790**1**  Additional file 1. Gene profile after knockdown of RIG-I in AGS
Genes (584): CDYL LIMK2 LUC7L2 FRMD6 IFI6 DNAJC13 FIP1L1 TMOD4 ATAD2B UQCC1 MYD88 YEATS2 GPI TXNDC11 ENGASE KDM6A LDHB MRPL51 CEP104 FADS2 TMEM209 NF1 WDFY3 LARP4 UBE2H LAS1L MAP2K5 AEN RFC5 SSH1 PTPN13 NCBP1 UBAC2 PCBD1 WDR44 UEVLD NARS1 TUSC3 PLSCR1 RAB22A TMEM45A QSER1 CEP70 STX8 TRIM25 WRNIP1 FKBP1A RBM27 IGF1R RASSF8 DDX21 CARNMT1 RBL1 FGD6 PTPRS RBM26 CERS5 PLEKHA2 PIP4K2A XRN1 SNU13 EPHX1 SEC24A ZBTB33 GLB1 PRRC2B IREB2 GAPVD1 MDH1 EFEMP1 TOP6BL TBL1XR1 STX6 CDK14 CCT6A HERC1 PABPC1 PUM2 TMEM248 MRPS35 ARHGAP21 SLC39A9 QSOX1 SOS2 HERC4 NDC1 TENT2 ERI3 SENP6 HERC5 CLTCL1 CDK1 CETN2 CEP72 SCAMP3 CDK15 DENND5B MRPS5 ZBTB18 MUTYH PICALM LAMP1 PDPK1 SLC49A4 POLQ APEH PFKP NMD3 TASP1 OCLN IFNGR2 MRPL39 KIF4A LRBA ADRM1 SSBP2 RAB31 LARP1B ATP8B1 DEPP1 AARS1 PPP4R1 MAGED2 SLC1A5 ULK4 PRRC2C BCKDHB SIN3A GLS ZNFX1 RBAK PGRMC1 PTMS BRWD1 CMTR1 CCNH CENPN TACC1 TNKS2 PHB2 GCN1 FAM114A2 ATF6 DCAF17 GIGYF2 MEMO1 TMEM205 EYA3 ARPC1B AAR2 BIRC6 USP32 DENND1B NCEH1 GRN DUSP16 PALS1 COLGALT1 ZNF431 ZC3HAV1L ATG7 NBEA NEDD4 GLIPR2 MAT2B SETD9 SLC38A1 SELENOI CEP85 POF1B AVPI1 AFAP1 GOLGA3 RPS4X RAN ZNF3 POLE RNH1 SEC23IP RSF1 PARN RAD18 BRAF NPM3 TNPO1 THADA PDS5A FBLIM1 EIF3A TYMS LRPPRC STX12 TTC39C ZYG11A UBAP2 IPO7 ARF6 HERC2 PSMD3 LRIG2 MCM7 UBR1 INTS2 CARD6 C3 SLC19A2 NUP214 CCND2 C3orf52 PPP3CC CDK5RAP2 MAT2A LRRC47 PES1 GLI3 ANXA7 GTF2H2C ERP44 METTL3 MMS22L GLIS3 ATXN2 MRPS27 EIF4B BRMS1L EARS2 NUP98 PRIM2 ASXL2 IFI30 COPB2 PCGF6 UBASH3B PTBP3 TAPT1 YIPF3 HACE1 HAUS6 SLC35D2 PDE10A NCKAP1 ATXN7 STAG1 ZNF827 MGAT5 ANKLE2 STT3A NSMCE2 GIPC1 PARP4 VPS50 MTURN EFR3A NRIP1 EVC2 EXOC2 AGFG1 HTT TRAPPC11 UBA2 PEPD EIF3H RPS8 TPGS2 STX10 TAB2 WRN PRKDC CCNB1 IGFBP5 UBR5 PLB1 PLOD1 TM7SF3 VWA8 KDM1A ICMT TOGARAM1 PHC3 PPP2R3A SMARCAL1 RASA2 TAF1B MED12L FOCAD FBXO33 WDPCP EPG5 DDX17 AKAP10 CAMSAP2 SLC20A2 TFRC NDFIP2 ASAP1 TLK2 SLC4A7 TBC1D14 AIG1 EIF3K AMFR WAPL SOD2 OTUD5 SLC6A6 ATAD5 PIK3CB HNRNPA1L2 COL6A1 LPAR3 DPY19L2 POLR1B SMAD1 PSME2 KLHDC10 RANBP1 ARHGEF12 COG2 RHOA WARS1 LAMTOR1 CDKAL1 RTN4 RNF135 GNB1 WSB1 PPP2R1A CAPNS1 GOSR1 ABCC2 HM13 SEC23A CBL DPY19L1 DNA2 PPP4R3B TEX261 PIAS2 FBXO10 WDFY1 VPS13A NIPAL3 ECPAS HGS AKAP13 CEP192 APBB1 DOCK1 MSN IGF2BP1 EEF2 UBQLN1 SMARCA2 KRT19 INPP5B TERF2 STXBP6 OTULIN TP53BP1 C11orf68 SCAF4 ZNF217 UBR2 TSG101 YTHDC2 FXR1 EVA1C CELF1 DOT1L PRELID2 CYFIP1 ELK4 UBC NABP2 TRRAP RPS3 PPHLN1 NAA25 ALG8 STIL SCFD1 NAB1 PHKB RAP1B GREM1 UBXN7 MTO1 PIKFYVE ARPC4 RPL35A NUP35 UQCRC2 TNFRSF1A GUCD1 NUP160 SNX5 RSL1D1 UQCC4 MORC3 CHD2 ABL1 COG5 BBS7 RBPMS TMEM41A LAPTM4B YAP1 PRKAR2A NBAS FAF1 LBR BLTP3B PYGB AFG2A LTBP1 WDHD1 PAQR5 PDIA3 SLIT2 ANO6 SRF PPIA LMBR1 PACS1 SETX PEBP1 WEE1 HK1 FLVCR1 CASP3 JAK2 YIF1A CLDN12 CLIP2 VPS4A TMEM116 BLMH AP3B1 ITGB4 ADAM10 KCTD15 USP9X TAF5 TUBA1B CCNG1 VDAC3 BCAT2 TCEA2 KRT14 ADAM32 DNAJB14 ARHGAP18 MAPKAP1 CFLAR VPS13B PHLPP2 TTLL1 DAP3 ADARB1 UBAP2L UGGT1 XPO6 PAN3 DYM DCUN1D4 USP3 CLPTM1L PTK2 IRAK1 XPO7 SNX6 PCGF1 YME1L1 SEC31A KPNB1 NSFL1C SLC7A1 FANCL ANAPC7 AATF SLC9A8 ASH1L ATP6AP2 BNC2 CNIH3 CPAP MDH2 SEC61B SF3B3 AMN1 VPS72 SPARC ELP2 UBXN1 ZDHHC23 KNL1 PRKD3 PCNX1 MRPS10 PDE8A ABHD3 CNOT10 TICRR YDJC CRIM1 DYNC1LI2 METTL9 CDC42BPA MFSD2A ABL2 EXOC1 WDR4 HCLS1 HTRA1 PDS5B RASSF3 CPED1 PHLDB2 HSPD1 RPS29 RDH11 TMEM98 RPS25 ARHGEF10 FCHO2 SPATS2L RYK DYNC1H1 SPTLC2 DCBLD2 AFF2 NR2C1 STK39 BLTP1 N4BP1 AXIN1 PSMD7 ZCCHC14 LIFR CCT3 NBEAL1 LPAR1 CCN2 LAMB1 GPSM1 PAPPA TMOD3 MMAA CHN1 SRSF4 EDEM1 RPS9 SLC8A3 GRINA MYBL2 XPO5 WWC3 ATG5 ATXN10 MATR3 CAPRIN1 PSMB3 BTAF1 EFCAB14 ALDOC FAM3C CPM TNFRSF1B MGA ATP5MC2 GAL CWC22 RTTN LARP4B ZRANB1 HDGF AHCTF1 IQGAP3 DLG1 CALR SIAE IRS2 TBCD PSEN1

Column: 12935_2018_639_MOESM2_ESM.txt--circRNA_gene_symbol
Caption: in SGC-7901 and AGS significantly increased the cell viability at both 48 h and 7**2**  Additional file 2. Gene profile after knockdown of RIG-I in SGC-7901
Genes (731): MTA3 SCN9A JMJD1C PCNX4 FAF1 POLE ACTA2 COG4 PCNX2 TMEM98 POLR2C TMOD3 SATB2 SEC23A PPM1M SMCHD1 JAK1 SLC30A7 TAGLN2 HACE1 RPSA PTP4A2 KPNA2 ATAD1 NCOR1 KDM2B ERP44 PDK3 C2CD3 DCAF7 MRPS35 EPN2 MMD FGD6 NOX4 CD99L2 UBAP1 AGAP1 RPS26 TICRR PPIC SLC1A4 NAP1L4 OTUD5 PPCDC CENPI RPA1 ENC1 SCAF4 UQCRC2 ACBD6 SH3D19 TMEM45A CMTM7 GPSM1 NARS1 USP14 STX8 RPS4X SS18 RPS28 USP9Y EXOC1 PIKFYVE RASA2 TLN1 CAMSAP2 TRAPPC1 ANTXR1 SOS2 COX6A1 DGKE KDM2A MAT2A GNB5 LRP6 TAF2 RPAP1 CSE1L THADA EIF3H FAM114A2 SLC9A8 PRDX3 TMEM109 PIK3C2A LARP1B SH3RF3 TCF12 SBNO1 UBR4 DNAJB6 ERGIC3 TUBGCP3 USP3 WDR1 DCAF10 RTTN IFI6 MCM7 TRIP12 HELZ LIFR MLLT11 UBXN7 G3BP1 JADE2 TARBP1 FRMD6 CAPRIN1 PPM1B HAUS4 HSPD1 UGGT1 NDUFAB1 PRDM4 WDFY3 EIF4B DUS2 TMEM116 C11orf68 MTMR4 PRDX6 DRG1 SLC9D1 XPO7 EHD2 GOLGA3 SLC4A7 RBM6 BIRC6 MYO1C VPS37A SLC43A3 PLAA CAPZA1 LAMTOR1 ANO2 DNAAF9 NOTCH1 SCN8A NUDT5 ABRAXAS2 SEC31A ULK4 ATP5IF1 CCDC149 NAP1L1 ALDOC IFT81 ATP11C COG5 CYP51A1 CCS EXOC4 HERC1 CCDC171 SPAG7 MGAT5 GARRE1 PIK3CB NDUFAF6 CKAP5 RALGPS1 CPED1 SPTLC2 SBF2 PRKAR2A DEPP1 FAM178B MMAA FAM193A RASAL2 TLCD4 MED27 SFI1 ATG7 UBE4B COP1 MIGA1 MTURN PIM2 TATDN3 DTWD2 ADGRV1 KNL1 TM7SF3 PRKDC ARFGAP3 MORC2 POMGNT1 RAD18 KPNA1 XPO6 COPA NSD2 INTS4 SPTBN1 CARF SLC38A5 PIGB SS18L2 NAE1 BCL2L12 DYNC2H1 TSLIG1 PTK2 SELENOI CA12 PRR11 PTPRM HIPK2 ACACA PAQR5 PCNX1 BRMS1L ZCCHC4 PAN3 SOX6 ENTPD4 SLC30A9 PPP2R1A PPM1D ANAPC5 RPS16 UBA1 TJP2 POLE2 PDE10A ANKRD10 UBP1 DOCK1 ITGAV VWA8 DENND4A CDC37 COL6A3 SNTB2 MBTD1 CCND2 CCT5 PALLD GBF1 SOAT1 SPOCD1 ZNF778 SHOC2 MMP2 METTL13 TANGO6 ATAD5 UBE4A APOO ROCK2 AFAP1 HTT RNH1 IFNGR2 PTPRK AXL COL6A1 MED13 EPHX1 OXA1L CDC42BPA TPX2 VIRMA DDX42 VEZF1 PSMB3 MYO10 SPAG16 FLNA CBL CCNB1 PPA2 LMNB1 ATF6 ITGA3 DST MBNL3 ZBTB33 CARNMT1 LRBA RPF2 NUP160 VPS33A LAPTM4B NUP98 RNF115 SBDS LRCH3 CLTA TFRC TASP1 HBG2 DDX60 ATP6V0E1 SNX6 HGD URGCP-MRPS24 COLGALT1 YIPF3 SLC36A1 SNX5 AP4E1 SMAD1 MACF1 NUP42 DENND1B LRCH1 PFN1 DCAF8 ZBTB18 TSG101 DLG1 STRN PTRH2 SDC1 RPN1 RIOK1 TOM1L1 ATP7A EEF2 SACK1A CENPN GREM1 GANAB METTL9 MTO1 CUL2 MPHOSPH9 SLC38A10 RC3H2 WDFY1 SLC39A9 QSOX1 CEP104 CLN3 ITPR2 NDFIP2 CDK14 TASOR2 STYXL1 DHX9 DBR1 CSPP1 PLXNB2 GINS1 SDCCAG8 TRIP13 TMSB4X CDC14B PHLDB2 RFWD3 HYCC2 PABPC1 CTDSPL ITCH SIRT7 TUBGCP4 EIF5A PCBD1 FLCN RTN4 CNKSR2 ZNF12 PEG10 IQGAP1 SMARCA2 SUSD1 PIK3C3 SLX4IP BUB1 SMARCAL1 B3GALNT2 POM121C DPCD QSER1 IQCH MAT2B PRRC2C SEC24A CHMP1A UBR5 POLR2A RTN3 GTF3C1 RASSF2 GIPC1 AHCTF1 MYL12A STK10 TXLNG ANO6 RPS2 HECTD4 CADPS2 ANXA7 DYM ATF7 BARD1 ZBTB38 CCNB2 RAB28 ZNF639 TAF1B NCKAP1 NFATC3 ZCCHC14 KIF4A PLEKHA1 VWDE SERPINF2 LAS1L ATP6V0D1 MYCBP2 PDSS1 SUGP2 DGKB SCAP SLC7A11 PRKCI TYMS BCAT2 AP4S1 STAMBP ADAMTS6 GLE1 NUP214 MLLT10 FSCN1 ALS2 SLMAP OLR1 TMEM248 SETMAR CEP95 AMBRA1 CWC22 AEN CALR ATG5 KRT19 USP34 ARHGAP21 CRBN MRPS5 WAPL RRN3 HCLS1 MAOA SAR1A INTS2 PPP4R1 FAM53B PPA1 KMT2C CHD9 PRKG1 STAG1 RASSF8 BMAL2 TUBA1B MRPL39 PLCG2 UBAC1 EIF3I NDC1 VPS35 VAPB BTBD8 MKLN1 RAB20 BBS7 CENPH FAM168B USP9X WWC2 EPS15 CD164 EPHB4 PPIA DDX1 EVI5 ZFHX4 STK32B NBEA INSIG1 ZNF93 PARN PIAS2 SRP68 GCC2 ADARB1 MRPS10 GLB1 ADNP CCNB1IP1 U2AF2 PDLIM5 SERPINE2 ST13 UBE2H EEF1A1 SORT1 KTN1 RABGEF1 PHIP FBLIM1 TBC1D14 ECH1 DCAF5 TBCD AKAP13 CLIP4 TBC1D2B OXCT1 ATP5F1B ARMH3 NCBP1 PIGO ATXN10 SLC31A2 AGK CDC16 CBY1 PRMT5 CRIM1 JAK2 R3HDM1 ALG8 KCNQ5 LPAR1 CEP350 PAPSS1 METTL3 MMS19 APEH ACER2 SPECC1 LMBR1 SEMA6A RAN LPAR3 ANKRD36 EDF1 PPP1R16A PES1 GIT2 SSR2 GSTP1 CCNG1 TMEM60 MBTPS2 RERE MYO1B MUTYH CDK12 CDKAL1 KMT5B HEATR5A C3 NEK9 CHPT1 LAMP1 NR2C2 KIF5B MAP1S XRN1 DCBLD1 RNF170 NNT DPY19L1 KNSTRN ZEB1 TNFRSF1A SCML2 PRIM1 CCT6A POR EFTUD2 ARF6 AP1G1 PUM2 ARPC1B BAZ1A NSUN2 CEP85 PDE8A RPAP2 YIPF1 CDIPT DAB2 LRIG2 KRT5 SPIRE1 FNIP1 HGS CHST15 SLC35D2 CNIH3 MAPKAPK2 ATP13A2 CNOT1 GAPDH PAPOLA SUMF1 RDH11 DYNC1LI2 MTR ELOC MIB1 ADAM10 NMD3 PFKP LPP ERI3 ATXN2 RBL1 RNF24 ZDHHC3 PHF20 ABCC4 MTMR2 RPS29 HERC2 BLTP3B PTAR1 BAZ1B BTAF1 CDK6 FKBP1A TMEM245 XBP1 RNF135 SLC38A11 CERT1 TACC1 RPS8 PRPS1 WDR25 LARP4B WDHD1 KDM1A TXNDC11 PRELID2 BCL2L13 BMP2K MYO9A HAUS1 SND1 DCBLD2 ZNFX1 EIF4ENIF1 COPZ1 ADSL TMX1 ARHGEF12 WWP2 RPL27 SLC41A2 RPRD2 UBR2 HEXB DOCK5 SNX8 TBL1XR1 BRWD1 INTU FMN1 ANKRD12 ITPRIPL2 DNA2 TCEA1 SLC49A4 WARS1 TBC1D12 ESYT2 PLSCR1 ZC2HC1A ASH1L YEATS2 LAMB1 TRAPPC9 FOCAD STING1 DDX17 ADRM1 RYK GCN1 SUGP1 TMEM41A MSRB3 UTP20 DDX21 XPO5 BDP1 VPS13B MEMO1 FAM3C CHD8 WDPCP PUS7 FCHO2 RPL18 SPR STIL VPS53 HERC4 SHPRH HERC5 BLTP3A A2M SCAMP3 RPL11 FIP1L1 MAMLD1 ATP5PO VPS35L WSB1 ICMT C2orf15 PTBP3 ANKRD17 DYNC1H1 NBAS PTPN13 DYRK1A FTO PTTG1IP
